Paper: PMC7291298
Gene lists read by software from the paper's tables and supplementary files (Rummagene). Names were converted to human gene symbols, whatever the organism studied; row order is not kept.

Column: cells-09-01247.nxml--Protein
Caption: end of amplification. The primer sequences for the targeted mouse genes are presented in **Table 1**  Primers used for real-time qPCRBSEPMDR2ABCG5ABCG8ABHD6ACOX1αSMAF4/80BATMCP1CD14CPT1αCYP27A1CYP7A1CYP7B1CYP8B1DAGLβFAAHIBABPFGF15FGFR4HMGCRHNF4αIL1βIL6CD11cCK19LBPMGLNAAANAPE-PLDNPC1L1OATP1B2CD31PPARαRPL19SAA2SAA3NTCPASBTBALOSTαOSTβTNFα
Genes (27): ABCB11 ABCB4 ABCG5 ABCG8 ABHD6 ACOX1 BAAT CCL2 CD14 CYP27A1 CYP7A1 CYP7B1 CYP8B1 FAAH FGFR4 HMGCR IL6 KRT19 LBP NAAA NAPEPLD NPC1L1 PECAM1 RPL19 SAA2 SLC10A1 SLC10A2
